Paper: PMC11742001
Gene lists read by software from the paper's tables and supplementary files (Rummagene). Names were converted to human gene symbols, whatever the organism studied; row order is not kept.

Column: 415_2025_Article_12889.nxml-Table_2-Gene
Genes (15): AARS2, ANO10, AP4B1, AP5Z1, ATM, CACNA1A, GM2A, PEX10, PEX11B, PEX6, PNPLA6, POLR3A, SPTAN1, STUB1, TTC19
